Gene lists read by software from the paper's tables and supplementary files (Rummagene). Names were converted to human gene symbols, whatever the organism studied; row order is not kept.

Genes (1853): A2ML1, A4GALT, AADACL4, AADAT, AARS2, ABCA12, ABCC10, ABHD17C, ABHD4, ABI1, ABI3BP, ABRAXAS1, ABTB3, ACAP2, ACAT2, ACBD3, ACIN1, ACKR1, ACOX3, ACSM1, ACTG1, ACTR5, ACVR2A, ADAM15, ADAM33, ADAMTS10, ADAMTS19, ADAMTS20, ADAMTSL4, ADAMTSL5, ADCY4, ADGRA2, ADGRF1, ADGRF4, ADGRG6, ADIRF, ADM, ADORA2B, ADPRM, ADRA1D, ADRA2A, AEBP1, AEBP2, AFDN, AFG2A, AFG2B, AHDC1, AHNAK, AHNAK2, AJUBA, AKAP19, AKR1B10, AKR1B15, ALDH16A1, ALDH1A2, ALDH1A3, ALDH3B2, ALOX12, ALOX12B, ALOX15B, ALS2CL, AMMECR1L, AMT, ANAPC7, ANGPT4, ANGPTL2, ANKAR, ANKDD1B, ANKFN1, ANKK1, ANKRD13D, ANKRD22, ANKRD29, ANKRD31, ANKRD35, ANKRD37, ANKRD50, ANKRD62, ANO2, ANXA1, ANXA2, ANXA2R, AOPEP, APCDD1, APLF, APOL1, APRT, AQP3, ARAP3, ARF6, ARFIP1, ARHGAP27, ARHGAP32, ARHGEF16, ARHGEF19, ARHGEF5, ARK2N, ARL10, ARL17A, ARL4A, ARL4C, ARL4D, ARL6IP6, ARL9, ARLN, ARNT, ARRDC1, ARRDC3, ARSI, ARTN, ASAP3, ASCC2, ASCC3, ASCL2, ATAD2B, ATG9B, ATP10D, ATP11B, ATP1B3, ATP6V1C2, ATXN7, ATXN7L1, B3GALT4, B3GALT5, B3GNT3, B3GNT5, B3GNT8, BACH1, BAIAP2, BAIAP2L1, BARD1, BARX2, BBS9, BCL10, BCL11A, BCL2L10, BCL7C, BDKRB1, BDKRB2, BHLHE40, BICD2, BICDL2, BICRA, BIK, BLNK, BLZF1, BMAL2, BMP1, BMP4, BNC1, BNIPL, BOC, BRME1, BTBD19, BTG3, BTN3A1, BTNL2, C10orf143, C12orf56, C12orf75, C15orf62, C17orf58, C17orf67, C19orf33, C1D, C1QL4, C1QTNF7, C1R, C1S, C1orf116, C1orf21, C4orf36, C6orf132, C6orf141, C9orf85, CA12, CACHD1, CACNA1G, CACNB3, CALHM2, CALHM3, CALML3, CAPG, CAPN1, CAPN2, CAPNS2, CARD14, CARHSP1, CARM1, CASP2, CAST, CASTOR1, CBFA2T2, CBLC, CBR3, CC2D2B, CCDC102A, CCDC12, CCDC137, CCDC178, CCDC6, CCDC60, CCDC80, CCDC97, CCN6, CCNL2, CD164L2, CD1E, CD44, CD81, CD82, CD83, CD9, CDA, CDAN1, CDC42BPG, CDC42EP1, CDC42SE1, CDCA4, CDCA7, CDCP1, CDCP2, CDH1, CDH24, CDH26, CDH3, CDIN1, CDK3, CDK7, CDKL1, CDKN2B, CDS1, CDYL, CEACAM1, CEACAM6, CELSR1, CELSR2, CENPC, CENPP, CENPW, CERS3, CERS4, CFAP20DC, CFD, CGB7, CGB8, CGNL1, CHD3, CHEK2, CHMP4C, CHRDL2, CHST14, CIDEB, CILP, CIMAP2, CITED4, CLCA2, CLCA4, CLDN17, CLDN4, CLDN7, CLDN8, CLEC11A, CLEC1A, CLEC2B, CLEC4F, CLIC3, CLINT1, CLMB, CLOCK, CLTB, CMIP, CMKLR2, CMTM3, CNFN, CNGA1, CNKSR3, CNN3, CNOT1, CNOT12, CNPY4, CNTLN, COCH, COG5, COL14A1, COL16A1, COL17A1, COL1A1, COL1A2, COL21A1, COL24A1, COL27A1, COL3A1, COL5A1, COL5A3, COL6A1, COL6A2, COL7A1, COMT, COMTD1, COPS7B, CORIN, CORO2A, COXFA4L2, CPA4, CPA6, CPNE1, CPNE3, CPXM1, CPZ, CRABP2, CRB3, CRCT1, CRISP3, CRISPLD2, CRNN, CROCC, CROT, CRTAP, CRYBB3, CRYBG1, CRYBG2, CSMD3, CSNK1A1, CSNK1E, CSTA, CSTB, CTF1, CTNND1, CTSB, CTSK, CTSV, CTTN, CTTNBP2NL, CWH43, CXADR, CXCL12, CXCL17, CXCL6, CYP27C1, CYP2A13, CYP2C18, CYP2F1, CYP4F12, CYP4F22, CYSRT1, D2HGDH, DAAM1, DAPL1, DAPP1, DBNL, DCAF12, DCAF15, DCHS1, DCLRE1C, DCN, DCST1, DCST2, DCUN1D3, DDAH2, DDB2, DDI2, DDIT4, DDR1, DDX11, DEF6, DEFB1, DEFB104B, DEFB124, DEFB126, DENND10, DENND1B, DENND2B, DENND2C, DENND2D, DGKA, DHRS1, DHRS3, DIO2, DIO3, DIPK2A, DIS3L2, DKK4, DLK2, DLL1, DNAJB1, DNAJC17, DNMBP, DPT, DPYD, DR1, DSC2, DSC3, DSG3, DSG4, DSP, DTX2, DUOX1, DUOX2, DUOXA1, DUOXA2, DUSP1, DUSP11, DUSP16, DUSP5, DUSP7, DVL2, DYNLL1, DZIP1L, E2F2, E2F5, EBF4, EBLN2, EBPL, ECM1, ECRG4, ECSCR, EDAR, EDDM13, EDN2, EDN3, EDNRA, EEA1, EEF1AKMT3, EEF1G, EEIG1, EFNA1, EFNA3, EFNA4, EFNA5, EFS, EGFR, EHF, EIF3E, EIF3H, EIF4A3, EIF6, ELF1, ELF3, ELFN1, ELK3, ELK4, ELL3, EMILIN3, EML3, EMP1, EMP3, ENDOU, ENTPD7, EPB41L4A, EPGN, EPHA1, EPHA2, EPHA3, EPHB3, EPHB4, EPHB6, EPHX3, EPN2, EPN3, EPS8L1, EPS8L2, ERBB2, ERBB3, ERCC6, EREG, ERLIN1, ERMP1, ERN1, ERO1A, ERV3-1, ERVMER34-1, ERVV-1, ESPL1, ESPN, ESR1, ESRP1, ESRP2, ETNK2, ETV4, EVA1B, EVA1C, EVC2, EVPL, EVPLL, EVX1, EVX2, EYA1, EYA2, EYA4, F10, F11R, FAABTP, FABP12, FABP5, FAM110A, FAM110C, FAM114A1, FAM135A, FAM162A, FAM162B, FAM193B, FAM25A, FAM25G, FAM3D, FAM43A, FANCE, FAR1, FBF1, FBL, FBLN1, FBLN7, FBXO17, FBXO34, FBXO46, FBXW10B, FCHO2, FCHSD1, FDFT1, FERMT1, FGF10, FGF11, FGF7, FGFBP1, FGFR3, FHIP1A, FHIP2B, FIBIN, FKBP7, FLT3LG, FMN1, FOSL2, FOXN1, FOXQ1, FRG2C, FRMD4B, FRMD6, FRMD8, FRRS1, FUT2, FUT3, FUT6, FXYD3, FXYD5, FZD1, FZD10, FZD7, GABRP, GAL3ST4, GALE, GALNS, GALNT1, GALNT3, GALNT5, GAREM1, GAS1, GAS6, GASK1A, GATA2, GATA5, GBP3, GBP6, GCLC, GCNT3, GCNT4, GDAP2, GDF6, GDF7, GDPD3, GEN1, GFOD2, GFRA1, GFRA3, GGA3, GGT5, GGT6, GID8, GINS3, GIPC1, GJA1, GJB2, GJB3, GJB5, GJB6, GJD3, GLI3, GLIS1, GLT8D2, GLTP, GM2A, GNA14, GNA15, GNAI3, GNG12, GNRH1, GOLGA2, GOLGA6L4, GOLGA6L9, GORAB, GP6, GPBP1L1, GPNMB, GPR142, GPR157, GPR15LG, GPR63, GPR78, GPR87, GPSM2, GPX2, GRB7, GREM1, GRHL1, GRHL2, GRHL3, GRIP1, GRN, GRPEL2, GRTP1, GSDMC, GSR, GSTM1, GSTM2, GSTM5, GSTO2, GSTP1, GTF2E2, GTF2IRD1, GTF3C1, GTPBP2, GUCY1A2, GUCY2D, GULP1, GYS2, H1-0, H1-10, H1-2, H1-3, H1-4, H2AC20, H2AC25, H2AC6, H2BC11, H2BC18, H2BC21, H2BC26, H2BC4, H2BC5, H3-3A, H3-3B, H3C4, HAS3, HAUS5, HCAR2, HDAC1, HEBP2, HEPHL1, HERC6, HES1, HES2, HEXD, HGF, HGSNAT, HHAT, HIBCH, HIC1, HILPDA, HMCN2, HMGCR, HMGCS1, HMGXB4, HNRNPA1, HNRNPA3, HNRNPH1, HOPX, HOXA10, HOXA11, HOXA13, HOXA9, HOXB1, HOXB13, HOXB2, HOXD10, HOXD11, HOXD12, HOXD13, HOXD3, HOXD9, HP1BP3, HPGD, HPSE2, HRH1, HRNR, HS3ST3A1, HSD17B13, HSPA4L, HSPB1, HUS1B, ID1, IER3, IER5L, IFITM1, IFNE, IFT81, IGDCC4, IGF1, IGFBP3, IGFBP4, IGFBP5, IGFBP6, IGFL1, IGSF3, IGSF9, IKBKB, IKZF2, IL15RA, IL17A, IL17RC, IL17RD, IL18, IL1RN, IL2, IL20RA, IL20RB, IL22RA2, IL33, IL36R, IMPDH2, INAFM1, INAVA, INKA1, INPP1, INPP4B, INSYN1, INTS6, INTS8, INVS, IP6K2, IPPK, IQANK1, IQGAP3, IRF3, IRF6, IRX4, IRX5, ISL1, ISL2, ISLR, ISM2, ITGA2, ITGB4, ITGB6, ITM2B, ITPKC, ITPRIP, IVL, IVNS1ABP, JAG1, JAG2, JAZF1, JMJD7, JUP, KANSL1, KAT2A, KATNBL1, KCNK6, KCTD1, KCTD11, KCTD15, KCTD3, KDF1, KDM2A, KDM2B, KDM4E, KDM5B, KHDC4, KIAA1328, KLC3, KLF3, KLF4, KLF5, KLHL17, KLK10, KLK11, KLK12, KLK13, KLK14, KLK8, KLK9, KMT5A, KRI1, KRT1, KRT13, KRT15, KRT16, KRT19, KRT3, KRT36, KRT4, KRT5, KRT6A, KRT6B, KRT6C, KRT78, KRT80, KRT9, KRTDAP, L3MBTL3, L3MBTL4, LAD1, LAMA3, LAMA5, LAMB3, LAMC3, LAPTM4A, LARGE2, LBR, LCE3A, LCE3D, LCE3E, LCN2, LDAF1, LDB1, LEF1, LEO1, LGALS3, LGALS3BP, LGALS7, LGALS9B, LGI4, LIG1, LIMK2, LIPI, LMNA, LNPK, LNX2, LOXL1, LOXL4, LPAR3, LPAR5, LPAR6, LPCAT4, LPIN3, LRATD1, LRFN5, LRIG3, LRP11, LRP6, LRRC1, LRRC70, LRRC8E, LRRK1, LRRN4CL, LTB4R, LTB4R2, LTBP4, LTBR, LY6D, LY6K, LYPD2, LYPD3, LYPLA1, LYST, MAB21L3, MAB21L4, MACC1, MACROH2A2, MAF, MAL, MAL2, MALL, MALT1, MAML3, MAN1C1, MAP3K1, MAP3K4, MAP3K6, MAP4K5, MAPK10, MAPK13, MAPK6, MAPK7, MARCHF5, MARCHF7, MARK2, MARVELD1, MAS1, MAS1L, MASP1, MAST4, MATN1, MATN2, MATN4, MAX, MBOAT1, MBOAT2, MCC, MCEE, MCM9, MCOLN3, MCUB, MDFI, MDK, MEAK7, MED16, MED21, MEGF6, MEIS1, MEIS2, MELTF, MESP2, METAP1, METRNL, METTL17, METTL27, METTL4, MEX3A, MEX3B, MFAP2, MFAP4, MFAP5, MFSD1, MFSD11, MGST2, MICA, MICAL1, MICALL1, MIDEAS, MIER2, MINK1, MIPOL1, MITF, MMP10, MMP13, MMP14, MMP23B, MMRN1, MNMIP1, MORC3, MOSPD3, MOV10, MOV10L1, MOXD1, MPP4, MPP7, MPZL1, MPZL2, MPZL3, MRC2, MREG, MRGPRD, MRGPRE, MRGPRF, MRGPRX2, MRI1, MROH6, MS4A2, MSGN1, MSMO1, MSX1, MTA2, MTAP, MTRFR, MTSS1, MUC15, MUC20, MUC21, MUC22, MUC4, MVK, MXD1, MXRA8, MYCL, MYEOV, MYO15B, MYO1H, MYO5B, MYOF, N4BP1, N4BP2, N4BP3, NAA16, NAA20, NAALAD2, NAB1, NAB2, NAGK, NAPRT, NBEAL2, NCCRP1, NCK1, NCK2, NCOA2, NDC80, NDE1, NDN, NDRG1, NECTIN1, NECTIN4, NELFA, NET1, NEURL1B, NFAT5, NFATC4, NFE2L2, NFRKB, NHERF1, NIBAN2, NINL, NIPAL1, NIPAL2, NIPAL4, NKPD1, NKTR, NKX1-2, NLRP1, NLRP2, NLRX1, NMRK1, NMU, NOD2, NOG, NOP53, NOTCH1, NOTCH2, NOTCH3, NPAS2, NPEPPS, NPHP3, NPM3, NPR2, NR1D1, NR2F1, NR2F2, NRARP, NRBP1, NRG1, NRIP1, NRM, NT5C, NT5C2, NT5E, NTF3, NTF4, NTRK1, NUAK2, NUMA1, NUMBL, NUP35, NUTM2G, NXN, NXNL2, NYNRIN, OCA2, OCLN, OLFM4, OLFML1, OLFML2A, OLFML3, OPTC, OR1J1, OR2A14, OR2A25, OR2J3, OR51B4, OR51B6, OR52B4, OR52B6, OR5AU1, OR5C1, OR6A2, OR9Q1, ORAI3, OSBPL10, OSBPL2, OSBPL3, OSBPL5, OSR2, OSTF1, OTOP1, OTULIN, OVOL1, OVOL2, P2RY1, P2RY2, P3H2, P4HA2, P4HA3, PABPC1, PABPC4L, PADI1, PADI3, PAK4, PAMR1, PAQR7, PARD3, PARD6G, PARP16, PAWR, PAX9, PBX1, PBX2, PBX3, PCOLCE, PCOLCE2, PCSK5, PDCD1LG2, PDGFRB, PDLIM2, PDPN, PDZRN3, PDZRN4, PEDS1, PELI1, PERP, PGAP2, PGBD2, PGLYRP3, PGLYRP4, PGM2, PGR, PHACTR4, PHF13, PHF19, PHF21B, PHGDH, PHIP, PHLDA1, PHLDA2, PHLDB3, PI15, PI16, PI3, PIAS3, PIBF1, PIGN, PIM1, PINLYP, PIP5KL1, PITX1, PKN2, PKP1, PKP3, PLA2G3, PLA2G4A, PLA2G4B, PLA2G4D, PLA2G4F, PLAC9, PLAG1, PLAGL1, PLAT, PLBD1, PLCB3, PLCD1, PLCH2, PLD1, PLD2, PLEKHA5, PLEKHA7, PLEKHA8, PLEKHG3, PLEKHG6, PLEKHH3, PLEKHM1, PLEKHN1, PLK2, PLK5, PLPP3, PLSCR3, PLXNB2, PNLIPRP3, PODN, PODNL1, POGLUT3, POLE2, POLG2, POLM, POLR1D, POLR2A, POLR2H, POLR3B, POU2AF3, POU5F1B, PPARD, PPDPF, PPFIBP2, PPL, PPM1M, PPM1N, PPP1R13L, PPP1R3C, PPP1R3G, PPP2R2A, PPP4R1, PPT2, PRAC1, PRCP, PRDM1, PRDM11, PRDM5, PRDM8, PRICKLE1, PRICKLE2, PRKCH, PRKD2, PRLHR, PRLR, PROK1, PROM2, PROX2, PRPH, PRR16, PRR5, PRRG4, PRRX1, PRRX2, PRSS12, PRSS22, PRSS23, PRSS27, PTBP1, PTBP3, PTEN, PTGDR, PTGDS, PTGES, PTGFRN, PTHLH, PTK6, PTK7, PTN, PTPN13, PTPRF, PTPRS, PTPRU, PUSL1, PXK, PXN, PYM1, PYROXD2, QSER1, R3HCC1L, RAB10, RAB11A, RAB25, RAB27B, RAB34, RAB38, RAB3D, RAB3IL1, RABGGTA, RAD9A, RAET1E, RAET1G, RAET1L, RAI1, RALB, RALGPS2, RANBP9, RAP2B, RAPGEF3, RAPGEFL1, RARG, RARRES2, RASA2, RASA4, RASAL2, RBBP8, RBBP8NL, RBM12B, RBM6, RCC2, RCE1, RCOR1, RD3, RDH12, RDH13, REEP4, RELCH, REM1, REV1, REXO2, RFFL, RGS10, RGS12, RHAG, RHBDF1, RHBDL2, RHCG, RHOD, RHOV, RILPL2, RIN1, RIN2, RIOK3, RIPK3, RIPK4, RIPOR3, RIPPLY3, RIT1, RNASE4, RNASE7, RNASEK, RNASEL, RND3, RNF145, RNF152, RNF168, RNF169, RNF19B, RNF2, RNF222, RNF223, RNF224, RNF225, RNF39, RNH1, RNPEP, ROBO1, ROR2, RP1L1, RPL10A, RPL11, RPL12, RPL13, RPL13A, RPL14, RPL18, RPL18A, RPL23A, RPL26, RPL27A, RPL28, RPL29, RPL3, RPL31, RPL34, RPL35, RPL35A, RPL36, RPL7, RPL7A, RPL8, RPLP1, RPS10, RPS11, RPS12, RPS15, RPS15A, RPS18, RPS19, RPS20, RPS21, RPS24, RPS27, RPS27A, RPS3, RPS3A, RPS5, RPS6, RPS8, RPTN, RREB1, RSPH3, RSPO1, RUNX2, RUSC1, RYK, S100A10, S100A11, S100A14, S100A16, S100A2, S100A4, S100A7, S100A8, S100A9, S1PR2, S1PR5, SACK1A, SACK1B, SACK1C, SACK1G, SACK1H, SALL1, SALL3, SAMD11, SAMD9, SBSN, SC5D, SCAF4, SCARA5, SCEL, SCNN1A, SCNN1B, SCNN1G, SCRIB, SDC1, SDCBP2, SDR16C5, SDR42E1, SDR9C7, SELP, SEMA3C, SEMA3F, SEMA4B, SEMA6D, SEPTIN10, SERINC5, SERPINB1, SERPINB10, SERPINB12, SERPINB13, SERPINB2, SERPINB3, SERPINB4, SERPINB5, SERPINF1, SERTAD2, SERTAD3, SERTM1, SETBP1, SETD4, SF3A2, SF3B3, SFN, SFRP1, SFRP4, SGK1, SGPP2, SH2D3A, SH2D4A, SH3BGRL2, SH3BP1, SH3GL1, SH3PXD2A, SH3PXD2B, SH3RF2, SHB, SHC3, SHISA5, SHPK, SIAH2, SIGLEC6, SIN3B, SINHCAF, SIPA1L2, SIRAL2, SIRT7, SIX2, SLC10A6, SLC10A7, SLC12A6, SLC18A2, SLC1A5, SLC22A15, SLC22A23, SLC23A3, SLC24A3, SLC25A24, SLC2A1, SLC2A9, SLC35A3, SLC35F2, SLC37A2, SLC39A2, SLC4A7, SLC5A4, SLC5A7, SLC61A1, SLC6A9, SLC71A2, SLC7A8, SLC9A9, SLIT2, SLK, SLURP1, SMAD3, SMAD5, SMAGP, SMC6, SMCO2, SMIM5, SMO, SMPD2, SMPDL3A, SNAI2, SNAPC2, SNTB2, SNTG2, SNX16, SNX31, SNX33, SOAT2, SOCS2, SORBS3, SOWAHB, SOWAHC, SOX13, SOX15, SOX7, SP3, SP5, SP6, SPAG11A, SPAG11B, SPAG17, SPATS2, SPATS2L, SPEF2, SPICE1, SPINK5, SPINK6, SPINK7, SPINT1, SPNS2, SPON2, SPPL3, SPRR1A, SPRR1B, SPRR2A, SPRR2B, SPRR2D, SPRR2E, SPRR3, SPTLC1, SPTSSA, SPTSSB, SQLE, SRC, SRD5A1, SRRM1, SRSF1, SSC5D, SSH3, ST14, ST7L, STAP2, STARD5, STARD9, STAT6, STING1, STK24, STK3, STMP1, STN1, STRA6, STRN, STX17, STX18, STX19, STX6, STXBP5, STYK1, SUFU, SULF2, SULT1C4, SULT1E1, SULT2B1, SUMO4, SUSD4, SYCE1L, SYPL1, SYT15, SYTL1, TACR1, TACSTD2, TAF1B, TAMALIN, TAMM41, TAS2R20, TAS2R5, TAX1BP3, TBC1D10A, TBC1D2, TBX1, TBX3, TBX6, TCAF2, TCF19, TCF20, TCF7L1, TCHP, TCP11L2, TDG, TEAD3, TECR, TEDDM1, TEN1, TENT5B, TES, TESK2, TET2, TFAP2A, TFAP2C, TFAP4, TGFA, TGFB1, TGFB2, TGFBR3, TGM1, TGM5, TGM7, THBS3, THOC3, THSD4, THSD7A, THUMPD1, TIAL1, TICAM1, TICRR, TIMP2, TINCR, TLCD3A, TLE3, TLR3, TLR5, TMBIM1, TMC3, TMCO4, TMED3, TMEM109, TMEM117, TMEM120B, TMEM132C, TMEM134, TMEM154, TMEM161B, TMEM184A, TMEM200B, TMEM218, TMEM254, TMEM255B, TMEM35B, TMEM39B, TMEM40, TMEM41A, TMEM45A, TMEM45B, TMEM51, TMEM79, TMEM91, TMOD3, TMPRSS11A, TMPRSS11B, TMPRSS11D, TMPRSS11E, TMPRSS11F, TMPRSS13, TMPRSS4, TMTC2, TMTC3, TNFAIP2, TNFRSF10A, TNFRSF14, TNFRSF1A, TNFSF10, TNFSF9, TNK1, TNS4, TOP1MT, TOP3B, TOP6BL, TP53AIP1, TP53I3, TP63, TP73, TPRA1, TPRG1, TPSAB1, TPSD1, TPST1, TRA2A, TRABD, TRADD, TRAF3IP2, TRERF1, TRHDE, TRIM14, TRIM16, TRIM29, TRIM38, TRIM47, TRIM6, TRIOBP, TRIP10, TRIP6, TRIT1, TRMT13, TROAP, TRPC1, TRPS1, TSC22D2, TSHZ3, TSKU, TSLP, TSPAN14, TSPAN4, TSPO, TTC14, TTC21B, TTC22, TTC39A, TTC9, TTLL12, TTLL3, TUB, TUBA1C, TUBD1, TUFT1, TULP1, TULP3, TVP23B, TVP23C, TWF1, TWIST2, TXNDC17, TYSND1, TYW1, UBA6, UCKL1, UCN2, UGCG, ULK4, UNC13D, UNC45A, UNC5B, UNK, UPK1A, UPK3BL1, UPP1, USP31, USP6NL, VAMP8, VANGL1, VANGL2, VAT1, VAV3, VDAC2, VGLL4, VIPR2, VIT, VPS13B, VPS36, VPS4B, VSIG10L, VWA2, WDFY2, WDR27, WFDC10A, WFDC12, WFDC13, WNT16, WNT2B, WNT3A, WNT4, WNT5A, WNT7B, WSB1, WT1, XRCC3, XXYLT1, YAP1, YOD1, YWHAZ, ZBED2, ZBTB12, ZBTB5, ZBTB7C, ZC2HC1A, ZC3HAV1L, ZDHHC1, ZDHHC13, ZDHHC21, ZDHHC5, ZFHX4, ZFP36, ZFP36L1, ZFTA, ZHX1, ZKSCAN1, ZMIZ1, ZMYM1, ZMYM5, ZNF107, ZNF138, ZNF16, ZNF207, ZNF212, ZNF214, ZNF217, ZNF250, ZNF254, ZNF257, ZNF273, ZNF280D, ZNF300, ZNF320, ZNF345, ZNF354B, ZNF385A, ZNF398, ZNF426, ZNF431, ZNF44, ZNF440, ZNF443, ZNF462, ZNF468, ZNF503, ZNF514, ZNF516, ZNF519, ZNF525, ZNF552, ZNF558, ZNF561, ZNF562, ZNF563, ZNF57, ZNF586, ZNF600, ZNF654, ZNF662, ZNF665, ZNF675, ZNF678, ZNF681, ZNF700, ZNF704, ZNF718, ZNF726, ZNF750, ZNF765, ZNF770, ZNF783, ZNF799, ZNF808, ZNF813, ZNF816, ZNF823, ZNF83, ZNF836, ZNF841, ZNF845, ZNF846, ZNF852, ZNF860, ZNF888, ZNRF1, ZSCAN12, ZSWIM4
Column: 41467_2020_20087_MOESM11_ESM.xlsx-Supplementary_Data_8B-FinucaneSEG_Vagina
Caption: S-LDSC. We determined that the non-coding annotations retained the bulk of the overall signals (**8**)  Supplementary Dataset 8

Paper: PMC7721881 (part 15 of 81)
